Paper: PMC7940383
Gene lists read by software from the paper's tables and supplementary files (Rummagene). Names were converted to human gene symbols, whatever the organism studied; row order is not kept.

Column: Data_Sheet_1.CSV--mRNA
Caption: of lncRNAs and mRNAs, and selected top 100 mRNAs were considered as lncRNA-related mRNAs (**Supplementary Table 2**)  Click here for additional data file
Genes (335): ABCA8, ABCD2, ACAP1, ACTA2, ACTC1, ACTN3, ADAM12, ADAM23, ADAMTS12, ADAMTS2, ADAMTS7, ADRA1D, AEBP1, AGTR1, ALDH1A3, AMPD1, ANGPT4, ANTXR2, ARHGAP28, ARRDC5, ARSI, ASPN, BGN, BICC1, BMP5, C16orf54, C1QTNF2, C1QTNF6, C3orf70, C3orf80, CA10, CACNA1C, CACNA1G, CACNA1S, CALCB, CAMK2A, CCDC141, CCDC63, CCDC80, CCL19, CCN4, CCR2, CCR4, CCR7, CD2, CD226, CD247, CD27, CD3D, CD3E, CD3G, CD40LG, CD5, CD7, CD79A, CD8A, CD96, CDH11, CDK15, CHD5, CHSY3, CLDN11, CLMP, CMKLR2, CMTM5, CNRIP1, COL11A1, COL16A1, COL19A1, COL1A1, COL1A2, COL3A1, COL5A1, COL5A2, COL6A3, COL8A1, COPZ2, CRISPLD2, CTLA4, CXCL12, CXCR3, CXCR6, CYP26B1, CYTIP, DACT1, DACT3, DBX1, DCHS1, DCN, DDR2, DLX1, DLX2, DMXL2, DPPA2, DPT, DPYS, DSE, ECM1, ECM2, EMILIN1, EMILIN3, EOMES, EPYC, FAP, FAT4, FBN1, FCRL1, FCRL3, FCRL5, FCRLA, FEZ1, FGF1, FGF7, FKBP7, FN1, FNDC1, GALNT5, GAP43, GAS2, GASK1B, GBX2, GFPT2, GIMAP7, GJD2, GJD4, GLIPR1, GNA14, GNG2, GPR171, GPR18, GPR85, GPRASP1, GRAP2, GSG1L, GZMM, HAND2, HGF, HIC1, HIPK4, HMCN1, HOXA11, HRC, HSPA12B, ICAM3, ICOS, IGDCC3, IGDCC4, IGFBP4, IGFN1, IGLL1, IGLL5, IL12B, IL17F, IL18RAP, IL21R, INHBA, INKA1, IRAG1, IRF4, ISM1, ITGA11, ITGA8, ITGAL, ITGBL1, ITK, JAM3, JAML, JCHAIN, KCNA1, KCNA3, KCNE4, KERA, KIAA1755, KIF26B, KLF14, KLRB1, KLRK1, LAX1, LCK, LOX, LPAR4, LRFN2, LRRC30, LRRN3, LTA, LUM, LY9, MAGEL2, MAPK12, MEDAG, MEIS3, MEX3B, MMP19, MMP2, MN1, MPPED1, MS4A1, MSC, MSRB3, MYL1, MZB1, NAV3, NDNF, NGFR, NRK, NTM, NUAK1, OLFML1, OMD, OSR1, P2RX1, P2RY10, P2RY8, P4HA3, PARP15, PCDH18, PCOLCE, PDGFRA, PDLIM3, PEAR1, PIEZO2, PITX3, PLA2G2D, PLPPR4, PLPPR5, PLSCR5, PODN, POU2AF1, POU3F4, PRDM8, PRKG1, PRPH2, PRRX1, PRSS35, PTGIR, PTGIS, PTH1R, PTPN5, PTPN7, PYHIN1, RAB31, RAB3C, RASAL3, RGS13, RGS4, RHOH, RNF175, RSPO2, RTL1, RTL3, S1PR4, SAMD3, SCG2, SCUBE1, SEMA3D, SERPINE1, SERPINF1, SFRP2, SFRP4, SGCA, SH2D1A, SH3RF3, SHD, SHE, SHISA3, SIRPG, SIT1, SLA2, SLAMF1, SLAMF6, SLAMF7, SLC12A8, SLC17A4, SLC2A7, SLC35D3, SLC4A10, SLFN12L, SMIM32, SNAI2, SOX8, SP140, SPARC, SPN, SRPX2, SSC5D, STAT4, STMN2, SULF2, SVEP1, TAGLN3, TBX15, TBX21, TCEAL7, TESPA1, THBS1, THBS2, THEMIS, TIGIT, TIMP3, TMEFF2, TMEM151B, TMEM156, TMEM200A, TMEM271, TNFRSF13B, TNFRSF17, TRAF3IP3, TRAT1, TRIL, TSPAN11, TSPAN18, TWIST1, TWIST2, UBASH3A, UNC13C, URAD, VCAM1, VCAN, VGF, VGLL3, WNT1, WNT16, XIRP2, XPNPEP2, XYLT1, ZAP70, ZCCHC24, ZEB1, ZEB2, ZFHX4, ZMAT4, ZNF385D, ZNF469, ZNF697, ZNF728
